Source: Rummagene, which extracts columns of genes from supplementary tables. Genes are given as human symbols even where the study used another organism, and not in the table's order.

Genes (36): ACKR3 BHLHE40 CCN2 CD44 EDN1 F3 FHL2 GADD45A GJA1 HBEGF HES1 IGF1 IL6 ITGA5 JUNB KLF10 LIF MCFD2 MMP14 NOX4 OLR1 PDGFA PDGFRB PDLIM1 PLK2 PTGS2 RBP1 SAT1 SERPINE1 SLC6A6 SLC7A7 SNAI1 TIMP1 TRIB3 UGDH VCAN
Column: pone.0175791.s003.xlsx-Sheet1-Symbol
Caption: signaling in tsA568-AVM cells, are predicted to be activated, directly or indirectly, by PDGF-BB (**S3 Table**)  The list of TGFβ1-activated genes whose expression is predicted to be activated by the PDGF-BB signaling.(XLSX)  Click here for additional data file

Paper: PMC5398542
